Gene lists read by software from the paper's tables and supplementary files (Rummagene). Names were converted to human gene symbols, whatever the organism studied; row order is not kept.

Genes (31): FRMD6 BHLHE41 ABLIM2 EXOSC2 GPR39 BCL2 PCMT1 FBXO41 PINX1 TOLLIP POU4F3 MORN1 ZNF653 EHD1 TBX2 RUNX3 ZNF527 TNFRSF11A ZNF749 BSG LGI3 SOX21 ADGRA1 PEX5 SIM2 RGPD3 ATF4 ZNF703 HCN2 DUSP4 MALT1
Column: ijo-49-01-0225.nxml--Gene_symbol
Caption: with control ACC tumors that received no treatment. Among these genes, 32 candidate genes (**Table I**)  Top 32 genes detected by methylation arrayRGPD3ABLIM2ZNF653ATF4BCL2PCMT1TNFRSF11AZNF527SIM2PINX1ZNF703HCN2POU4F3EXOSC2ZNF749DUSP4LGI3PEX5FBXO41GPR39RUNX3BHLHE41GPR123SOX21TBX2EHD1TOLLIPFRMD6BSGMALT1MORN1CT62

Paper: PMC4902070
